Paper: PMC11170770
Source: Rummagene, which extracts columns of genes from supplementary tables. Genes are given as human symbols even where the study used another organism, and not in the table's order.

Column: 13023_2024_Article_3242.nxml-Table_6-Gene
Genes (9): ABCA4, BBS1, CERKL, DMPK, DUX4, MT-ND1, MT-ND4, NMNAT1, USH2A

Column: 13023_2024_Article_3242.nxml-Table_7-Gene
Genes (35): ABCA4, ABCC6, ADGRV1, ARSG, ATP7B, BBS10, BBS12, BBS2, CDH23, CDHR1, CERKL, CHM, CNGB1, CNGB3, COL1A2, COL2A1, CYP4V2, EYS, FLVCR1, GUCY2D, MERTK, MFRP, MYO7A, NMNAT1, PAX6, PDE6B, PITX2, PRPF3, PRPF31, PRPH2, RP1, RP2, RS1, RTN4IP1, USH2A
